Source: Rummagene, which extracts columns of genes from supplementary tables. Genes are given as human symbols even where the study used another organism, and not in the table's order.

Genes (8): ACD, EDC4, IST1, NAE1, NUP93, NUTF2, SLC7A6, USB1
Column: jcav12p1792.nxml--Correlated_Gene
Caption: Table **3**  Top eight genes co-expressed with E2F4EDC4IST1NUP93SLC7A6NUTF2NAE1ACDUSB1

Paper: PMC7890309
